Source: Rummagene, which extracts columns of genes from supplementary tables. Genes are given as human symbols even where the study used another organism, and not in the table's order.

Genes (7): C4BPA CACNA1C COL16A1 CXCL9 GALP PENK PSMA2
Column: 13048_2023_Article_1326.nxml-Table_3-Symbol

Paper: PMC10935861
